Paper: PMC9886283 (part 235 of 238)
Gene lists read by software from the paper's tables and supplementary files (Rummagene). Names were converted to human gene symbols, whatever the organism studied; row order is not kept.

Column: Table1.XLSX-target_module_dn_symbol-Unnamed_219
Caption: Click here for additional data file
Genes (2495): AADAC AAR2 AARS1 ABCC4 ABCC6 ABCD2 ABCE1 ABCF3 ABHD14A ABHD17B ABHD2 ABI2 ACACA ACADVL ACAP2 ACAT1 ACAT2 ACBD3 ACD ACIN1 ACKR1 ACKR4 ACO1 ACOT9 ACP1 ACP5 ACSL4 ACTN2 ACTN4 ACTR1B ACTR6 ACVR2A ADA2 ADAM11 ADAM17 ADAM22 ADAM28 ADAMTS2 ADAMTS6 ADAMTS9 ADAMTSL2 ADAP1 ADARB2 ADCY2 ADD3 ADGRE2 ADGRE5 ADGRG1 ADGRL4 ADIPOR1 ADM ADNP2 ADO ADRB1 ADRM1 ADTRP AFG3L2 AFTPH AGA AGAP2 AGFG1 AGO4 AGPAT1 AGPAT2 AGPAT4 AGPAT5 AGPS AHNAK AIRIM AJAP1 AK2 AK5 AKAP10 AKAP5 AKAP6 AKR1A1 AKR1B1 AKR1B10 AKR7A2 AKT3 ALAS1 ALDH1A3 ALDH1B1 ALDH1L1 ALDH7A1 ALDOB ALDOC ALG12 ALOX15B AMD1 AMDHD2 AMPD3 ANAPC2 ANAPC5 ANG ANKRD1 ANKRD2 ANKRD26 ANKRD27 ANKRD36 ANKS1A ANKZF1 ANO2 ANP32A ANP32B ANP32E ANXA2 ANXA4 ANXA5 ANXA7 AOAH AP1G1 AP1S2 AP2A2 AP2M1 AP2S1 AP3B1 AP3B2 AP3D1 AP3S1 AP4E1 AP4S1 AP5M1 APAF1 APBB3 APEH APEX1 APH1A APLP1 APOBEC2 APOO APPBP2 APRT APTX ARAP1 ARB2A ARCN1 AREG ARF3 ARF4 ARFIP2 ARG2 ARHGAP11A ARHGAP35 ARHGAP44 ARHGAP5 ARHGEF16 ARHGEF2 ARHGEF7 ARID3B ARID4B ARIH2 ARL1 ARL14 ARL2 ARL2BP ARL4C ARMC8 ARMCX5 ARMCX6 ARNT2 ARPC3 ARPP19 ARSA ARSJ ART4 ASAH1 ASB9 ASF1B ASGR1 ASH1L ASNSD1 ASPHD1 ASPN ASTN1 ATF1 ATF2 ATF5 ATF7IP ATG12 ATG2B ATG9A ATIC ATMIN ATN1 ATP1A1 ATP1B1 ATP2B3 ATP5F1A ATP5IF1 ATP5MC1 ATP5MC2 ATP5MF ATP5MG ATP5PD ATP6V1F ATP7A ATR ATRAID ATRX ATXN7L3B AURKA AUTS2 AVL9 AVPR1A B3GAT3 B4GALNT1 B4GALT1 B4GALT2 B4GALT6 B4GAT1 BAAT BABAM1 BACH2 BAD BAG3 BAHD1 BAK1 BANF1 BANK1 BARD1 BATF BATF3 BAZ1A BAZ2A BBS10 BBS9 BCAS3 BCKDHB BCL2L11 BCL7B BCLAF1 BDH1 BDH2 BECN1 BEX1 BICDL1 BIN1 BLK BLMH BLNK BLTP2 BLVRA BMI1 BMP1 BMP4 BMP5 BMPR1A BMS1 BMX BNIP3 BNIP3L BPTF BRCA1 BRD3 BRD3OS BRD8 BRD9 BRF2 BRINP1 BRINP2 BRIX1 BRPF1 BRSK2 BTBD8 BTF3 BTG1 BTG3 BUB1B BUB3 BUD23 BUD31 C10orf95 C11orf21 C11orf68 C1GALT1 C1QBP C1QTNF1 C2CD3 C2CD5 C2orf72 C3 C3AR1 C3orf18 C5orf15 C5orf22 C6orf62 CA10 CA4 CABYR CACNA1C CACNB3 CACNG4 CACTIN CAD CALHM2 CALM3 CALY CAMK2N1 CAMSAP2 CAMTA2 CANT1 CANX CAP1 CAPN11 CAPN15 CAPN6 CAPN7 CAPNS1 CAPRIN1 CAPZA2 CAPZB CARD9 CARF CASP9 CASS4 CAST CBFA2T2 CBFA2T3 CBLN1 CBX6 CBY1 CCDC121 CCDC25 CCDC59 CCDC85B CCDC88C CCDC9 CCDC91 CCK CCL21 CCL5 CCN5 CCNA2 CCNB1 CCNB1IP1 CCNB2 CCND1 CCND2 CCND3 CCNH CCNJL CCNL1 CCR5 CCS CCT2 CCT3 CCT5 CCT6A CCT7 CCT8 CD151 CD163 CD164 CD1D CD200 CD248 CD320 CD3E CD5 CD59 CD7 CD81 CDADC1 CDC123 CDC20 CDC23 CDC25A CDC25B CDC25C CDC42 CDC42EP1 CDC42EP3 CDC45 CDC6 CDCA8 CDH13 CDH16 CDH19 CDH22 CDH8 CDIP1 CDK1 CDK11A CDK16 CDK3 CDK4 CDK5 CDK5RAP2 CDKL2 CDKL3 CDKN2C CDO1 CDR2L CDT1 CDV3 CEBPB CEBPD CELF1 CELF3 CELSR1 CEMIP2 CENPA CENPN CENPQ CENPT CENPU CEP15 CEP170B CEP57 CEP68 CEP83 CERS2 CGGBP1 CGREF1 CH25H CHAC1 CHCHD2 CHD1L CHD5 CHKA CHML CHMP1B CHMP7 CHRNA10 CHRNB1 CHST12 CHST15 CHSY1 CHTOP CHUK CIAPIN1 CIB1 CIB2 CIC CIDEA CIDEC CILK1 CIRBP CIRSR CITED1 CITED2 CKAP4 CKMT2 CLASRP CLBA1 CLCC1 CLCN3 CLDN1 CLDN18 CLDN7 CLEC1A CLEC7A CLIC1 CLIC4 CLINT1 CLK2 CLN8 CLP1 CLPB CLPP CLTA CLTB CLTC CLUH CMA1 CMC2 CMKLR1 CMTM6 CNIH4 CNKSR2 CNN3 CNNM3 CNOT7 CNOT9 CNPY2 CNR2 COA1 COA3 COASY COBL COG2 COG4 COL15A1 COL18A1 COL4A3 COL5A3 COMMD10 COMMD4 COPA COPB2 COPS4 COPS5 COPS7A COPS7B COQ10B COQ6 COQ8A COTL1 COX17 COX7A2 COX7C COX8A CPD CPEB3 CPED1 CPNE3 CPNE6 CPNE7 CPQ CPTP CRABP1 CRABP2 CREB3L1 CREBL2 CRK CRKL CRTAP CRYL1 CRYZ CSF1 CSF3R CSK CSNK2A1 CSPG4 CSPG5 CSRNP3 CST3 CSTF2 CSTPP1 CTDSPL CTNNA1 CTNNB1 CTNNBIP1 CTNND1 CTNS CTR9 CTSS CTTN CUBN CUL2 CUL7 CWF19L1 CX3CR1 CXCL1 CXCL5 CYBA CYBC1 CYC1 CYCS CYFIP2 CYP11A1 CYP27A1 CYP3A5 CYP4B1 CYP4F11 CYREN DAG1 DALRD3 DARS1 DCAF11 DCLK2 DCLRE1A DCN DCPH1 DCPS DCTD DCTN3 DCTN5 DCTPP1 DCUN1D2 DDB2 DDIT4 DDR1 DDR2 DDRGK1 DDT DDX31 DDX39A DDX3Y DDX46 DDX47 DDX50 DDX54 DDX60 DEF6 DEK DENND4C DENND6B DENR DERA DERL1 DES DESI1 DESI2 DFFA DGKA DGKI DGUOK DHDDS DHX15 DHX32 DHX35 DIMT1 DIO1 DIPK1A DIPK2B DKK1 DKK2 DLD DLG2 DLG3 DLGAP5 DNA2 DNAH17 DNAH7 DNAJA3 DNAJB14 DNAJB4 DNAJB5 DNAJB9 DNAJC13 DNAJC24 DNAJC28 DNAJC4 DNASE1 DNASE1L3 DNMT3A DOCK3 DOK2 DOP1A DPF1 DPF3 DPH2 DPH5 DPM1 DPM3 DPYSL2 DRC11 DRC4 DRG1 DRICH1 DROSHA DSC1 DSC2 DTX3 DTX4 DUS1L DUSP3 DUT DYM DYNC1H1 DYNC1I1 DYNC1I2 DYNC2H1 DYNC2I1 DYNC2LI1 DYSF E2F5 E2F8 EAPP EBNA1BP2 ECD ECHS1 EDF1 EDNRA EEF1D EEF1E1 EFCAB14 EFCC1 EFHD1 EFNB3 EFR3A EFR3B EFS EGR4 EHBP1 EIF1 EIF1AX EIF2AK1 EIF2B1 EIF2B4 EIF2B5 EIF3D EIF3I EIF4A3 EIF4B EIF4EBP2 EIF4G2 EIF4G3 EIF5 EIF5B ELAVL2 ELF1 ELF3 ELF4 ELOB ELOVL5 ELOVL6 ELP1 EML1 EML2 EMP2 EMSY EMX2 ENGASE ENO1 ENOPH1 ENPP2 ENTPD1 ENTPD6 ENTREP3 EPRS1 EPS15 EPS15L1 EPS8L1 EPS8L2 ERC1 ERG28 ERI2 ESRRG ETF1 ETFA ETFB ETHE1 EVA1B EVC EWSR1 EXO1 EXOC1 EXOC3 EXOC5 EXOSC10 EXOSC4 EZH2 F3 FAAH FAAP100 FABP5 FABP7 FADD FADS1 FADS2 FADS3 FAM114A2 FAM162A FAM193A FAM20B FAM216A FAM222B FAM32A FANCA FANCE FANCG FARSA FASTKD1 FASTKD2 FASTKD4 FAT2 FAU FAXDC2 FBXL18 FBXO3 FBXO5 FBXO9 FBXW2 FCGBP FCGR2B FCGRT FCMR FCRL2 FEN1 FEZ2 FGF14 FGF5 FH FHL2 FHOD1 FIG4 FKBP15 FKBP1A FKBP3 FKBP8 FKBPL FKRP FLCN FLOT2 FLT1 FLT3LG FLT4 FMO3 FN3KRP FNBP1L FNTA FOSL1 FOXC2 FOXD2 FOXF2 FOXN2 FPGS FPGT FPR3 FRAT1 FRMPD1 FRZB FSTL1 FTL FUT3 FXYD6 FZD3 G3BP1 G3BP2 G6PD GAA GABBR1 GABBR2 GABPB1 GABRB3 GABRD GABRE GABRG3 GAD1 GAL GAMT GANAB GAPVD1 GAR1 GATAD1 GATD3 GBE1 GBP1 GCDH GCKR GCN1 GDAP2 GDF10 GDF15 GDPD3 GEM GEMIN4 GEMIN6 GFUS GGNBP2 GID8 GINS2 GIPC1 GJA1 GLOD4 GLRX GLRX2 GLS GLT8D2 GMDS GMPPA GMPR GNAS GNB2 GNB5 GNE GNG12 GNG13 GNG5 GNG7 GOLGA1 GOLGA7 GOLPH3 GOSR1 GPATCH2L GPATCH3 GPC5 GPI GPN3 GPR132 GPR137B GPR171 GPR176 GPR20 GPR65 GPX1 GRAP GRHL2 GRIA3 GRIK1 GRIN1 GRK3 GRK6 GRM3 GRM5 GRN GRPEL1 GRSF1 GRWD1 GSAP GSK3A GSS GSTA4 GTF2A2 GTF2F2 GTF2H1 GTF2H5 GTF3C4 GTPBP8 GTSE1 GUF1 GULP1 GYG1 GYPC GYS1 H1-0 H1-10 H1-2 H1-3 H2AZ1 H2BC11 H2BC12 H3-3B HARS1 HAS2 HAT1 HAUS5 HBS1L HCK HCN2 HDAC1 HDAC11 HDAC2 HDAC3 HEATR3 HEATR6 HECTD3 HEG1 HERC3 HERC4 HEY1 HGH1 HGS HIC2 HIF1AN HIGD1B HINT1 HIPK2 HIPK3 HJURP HK2 HLA-DQA1 HLA-F HLTF HMG20B HMGB1 HMGCR HMGCS1 HMGN2 HMGN4 HNRNPA2B1 HNRNPC HNRNPD HNRNPDL HOMER3 HOPX HOXC8 HOXD11 HPCAL4 HPN HPRT1 HPSE2 HRC HS3ST2 HSBP1 HSD11B1 HSD17B10 HSD17B2 HSD17B6 HSD17B8 HSF2 HSF4 HSPA14 HSPA6 HSPA8 HSPA9 HSPB1 HSPB7 HSPBP1 HTATSF1 HTRA1 IARS2 IBTK ICE1 ICOSLG IDH1 IDUA IER3 IFFO1 IFIH1 IFNAR1 IFNGR1 IGF2BP2 IGF2BP3 IGF2R IGFBP2 IGFBP6 IGSF9B IK IKZF3 IL10RA IL12RB2 IL13RA1 IL22RA1 IL36RN IL6R ILK IMP3 IMPA1 IMPDH1 INA INAVA INCENP ING4 INPP5D INSIG1 INSR INTS3 IP6K1 IPCEF1 IPO5 IPO7 IQSEC3 IRAK1 IRF7 ISLR ISOC2 ITGA1 ITGA2 ITGAE ITGB4 ITGB5 JADE1 JAG1 JAG2 JAK3 JAM3 JARID2 JCAD JHY JMJD1C JMJD6 JPH2 JPT1 KANSL1L KARS1 KAT5 KAT6A KATNIP KBTBD2 KCNA1 KCNAB3 KCNC1 KCNC4 KCNE4 KCNH6 KCNJ3 KCNJ6 KCNJ9 KCNK12 KCNK15 KCNK2 KCNN3 KCNN4 KCNQ2 KCNV1 KCTD12 KCTD17 KCTD20 KDELR2 KDM2A KDM8 KEAP1 KERA KHDRBS1 KIAA0930 KIF11 KIF14 KIF15 KIF17 KIF18A KIF20B KIF23 KIF3B KIF3C KITLG KLF11 KLF3 KLF4 KLF5 KLHDC4 KLHL27 KLHL29 KLK1 KLK10 KLK7 KLRF1 KMO KMT2B KMT5B KNL1 KNTC1 KPNA3 KPNA4 KPNA5 KPNB1 KRAS KRR1 KRT10 KRT16 KRT18 KRT19 KRT37 KRT5 KRT7 KRT8 L3MBTL1 LACTB2 LAIR1 LAMA3 LAMA5 LAMB2 LAMP1 LARP4 LATS1 LBR LCMT1 LDB3 LDHA LDHB LEF1 LEPR LEPROT LGMN LGR4 LHPP LIG1 LILRA5 LILRB2 LILRB3 LIMS1 LIN7C LMAN1 LMAN2 LMNB2 LPAR6 LPGAT1 LRBA LRCH3 LRP2BP LRP6 LRRC15 LRRC20 LRRC40 LRRC59 LRRFIP1 LRRFIP2 LRRK1 LRRN2 LSAMP LSM1 LSM3 LSM4 LSM5 LSM8 LSP1 LSS LUC7L2 LUZP2 LY6D LY6G5C LY6H LYPLA1 LZTR1 LZTS3 MACO1 MAD2L1 MAEA MAGEF1 MAGOH MAK MAK16 MALL MALT1 MAN1B1 MAN2C1 MAOA MAP3K2 MAP3K3 MAP3K4 MAP3K7CL MAP4K1 MAPK11 MAPK14 MAPK6 MAPK8 MAPK8IP1 MAPK9 MAPKAP1 MAPRE2 MARCKSL1 MARK3 MARK4 MAT2A MATCAP2 MATN2 MBD1 MBIP MBNL1 MBOAT7 MC4R MCCC1 MCF2 MCFD2 MCM10 MCM2 MCM5 MCM6 MCM9 MCOLN3 MCRS1 ME1 MEAK7 MED1 MED14 MED16 MED28 MED6 MEGF6 MEPCE METTL13 METTL16 METTL22 METTL4 METTL8 METTL9 MFAP3 MFNG MGA MGAT1 MGAT2 MGRN1 MGST3 MICU1 MID1IP1 MID2 MIER2 MIF MINAR1 MINDY1 MINDY2 MIS18A MKI67 MKRN2 MLEC MLH1 MLH3 MLST8 MLX MMADHC MMP12 MMP2 MMP28 MMP9 MN1 MNS1 MOAP1 MOCS1 MON2 MORC3 MORC4 MOSPD2 MPDZ MPG MPHOSPH6 MPHOSPH9 MPP1 MPST MPZ MPZL1 MPZL2 MREG MRFAP1L1 MRM2 MRPL11 MRPL16 MRPL17 MRPL18 MRPL20 MRPL23 MRPL34 MRPL35 MRPL57 MRPL58 MRPS2 MRPS30 MRPS31 MRPS33 MRPS35 MRTO4 MSH6 MSL1 MSL3 MSN MSRB1 MT1X MTCL1 MTDH MTG1 MTHFD1 MTHFD2 MTHFD2L MTHFSD MTMR4 MTMR9 MTNAP1 MTSS2 MTUS2 MXD1 MXD4 MXI1 MXRA5 MYDGF MYF5 MYH10 MYL12B MYL5 MYO19 MYO1D MYO5A MYOM1 MYOZ3 MYT1 N4BP1 N4BP2L1 N4BP3 NABP1 NACC2 NAE1 NAGA NAIP NALF1 NAPA NARF NASP NBEA NBR1 NCAPD2 NCAPG NCAPG2 NCBP1 NCBP2 NCDN NCK2 NCKAP1L NDC1 NDEL1 NDOR1 NDST3 NDUFA1 NDUFA10 NDUFA5 NDUFAF1 NDUFB1 NDUFB3 NDUFB5 NDUFB6 NDUFB7 NDUFC1 NDUFS2 NDUFS3 NDUFS8 NEIL3 NEK11 NEK2 NEK7 NELFB NELFE NEMP1 NENF NET1 NFATC4 NFE2L2 NFIB NFYC NGRN NHERF1 NHLH2 NHP2 NIF3L1 NIPA2 NIPSNAP1 NIPSNAP2 NIT1 NIT2 NLGN4X NMB NME4 NME6 NME7 NMU NNAT NNT NOAZFP NOC4L NOL12 NOLC1 NONO NOP10 NOP56 NOSIP NOTCH2 NOTCH4 NOVA1 NOVA2 NPAS2 NPAT NPEPL1 NPEPPS NPIPB3 NPLOC4 NPM1 NPM3 NPTX2 NPY NQO1 NR6A1 NRBF2 NRDC NRGN NRIP1 NRXN1 NSD2 NSDHL NSG2 NSMF NT5DC2 NTAN1 NUAK1 NUCB1 NUCKS1 NUDCD3 NUDT1 NUMA1 NUP188 NUP205 NUP43 NUP62 NUP85 NUP88 NUSAP1 NVL NXPE3 NXPH3 OCEL1 OCRL OGDH OGDHL OGFOD2 OGG1 OLA1 OLFML1 OLIG2 OLR1 OMD OPLAH OPN3 OPRL1 OR12D3 ORAI3 ORC2 ORC5 ORC6 ORMDL2 OSBP2 OSBPL10 OSGEP OSTF1 OTUD4 OXA1L OXCT1 OXSM OXSR1 PA2G4 PABPC1 PACS1 PAFAH1B3 PAK5 PALB2 PAMR1 PANK4 PAQR4 PARD3 PARG PARK7 PARP1 PARP11 PARP2 PARP8 PARVA PATJ PAX3 PBK PBRM1 PCBD1 PCDH17 PCDHB3 PCDHGA3 PCK1 PCK2 PCLAF PCLO PCNA PCSK1 PCSK1N PCYT1A PCYT1B PDAP1 PDCD1LG2 PDCD5 PDGFRL PDIA5 PDK1 PDLIM2 PDZD2 PEBP1 PEF1 PELO PEMT PEPD PER2 PER3 PES1 PEX1 PEX12 PEX5L PEX6 PFAS PFDN2 PFN1 PFN2 PGP PGRMC1 PHB1 PHC2 PHF11 PHGDH PHLPP2 PHYH PI4KA PID1 PIGT PIH1D1 PIK3CB PIK3CG PIK3R4 PIK3R5 PIM1 PIN1 PIN4 PIP4K2B PISD PITPNB PITPNM1 PITRM1 PITX1 PKIG PKMYT1 PKN1 PKP4 PLA2G15 PLA2G4A PLA2G4C PLA2G5 PLA2R1 PLCB2 PLCE1 PLCG1 PLEKHA4 PLEKHF2 PLEKHG6 PLEKHH3 PLEKHJ1 PLEKHO1 PLIN2 PLK1 PLOD3 PLP2 PLSCR3 PLXNA1 PLXNB2 PMF1 PMPCB PNKP PNMA1 PNO1 PODXL POFUT1 POFUT2 POGLUT1 POLD2 POLDIP2 POLDIP3 POLE POLE3 POLR2D POLR2G POLR2H POLR2I POLR2K POLR2L POLR3D POLR3K POLRMT POM121 POMGNT1 POMP PON2 POP1 POP4 POU2F2 PPA1 PPAT PPIA PPIB PPIG PPIH PPM1B PPM1E PPM1F PPOX PPP1CA PPP1R13L PPP1R14B PPP1R8 PPP2CA PPP2R2A PPP2R3C PPP2R5B PPP2R5E PPP3CA PPP4R2 PPP4R3A PPRC1 PRAMEF10 PRC1 PRDM1 PRDM13 PRDM2 PRDX1 PRDX3 PRG4 PRKAA2 PRKAB1 PRKAB2 PRKAR1A PRKAR2B PRKCI PRKCZ PRKG1 PRKN PRKX PRLR PRMT1 PROCR PROM1 PRPF18 PRPF3 PRPF4 PRPH2 PRR36 PRR7 PRRG2 PRRX2 PRSS22 PRSS23 PRSS3 PRSS53 PRUNE2 PSD PSD3 PSD4 PSG2 PSIP1 PSMA3 PSMA6 PSMA7 PSMB10 PSMB5 PSMC5 PSMD1 PSMD10 PSMD11 PSMD14 PSMD4 PSMD8 PSMD9 PSME2 PSME3 PSMG2 PSRC1 PTBP1 PTBP2 PTDSS2 PTGER3 PTGES2 PTGES3 PTGIR PTGIS PTGS1 PTH1R PTPN12 PTPN13 PTPN2 PTPN7 PTPRA PTPRH PTPRK PTPRM PTPRN PTPRN2 PTPRU PTS PTTG1 PUF60 PUS7 PVR PWP1 PXDN PXMP2 PYGL QDPR QTMAN QTRT1 QTRT2 R3HCC1 R3HDM4 RAB11A RAB11FIP2 RAB1A RAB1B RAB26 RAB2A RAB36 RAB3GAP1 RAB4B RAB5A RAB5C RAB5IF RAB6B RAB8A RABAC1 RACGAP1 RAD23B RAD51AP1 RAD51C RAE1 RAF1 RALGPS1 RALY RALYL RAN RANBP1 RANBP10 RANGAP1 RAP1GDS1 RAP2A RAPGEF3 RAPGEF4 RARG RARRES2 RASA1 RASA2 RASGRP2 RASIP1 RASL12 RASSF1 RBBP4 RBBP7 RBFA RBM10 RBM12B RBM14 RBM15B RBM19 RBM3 RBM34 RBM41 RBM42 RBP1 RCAN1 RCAN2 RCBTB2 RCHY1 REEP5 RELA RELN REM1 RENBP RER1 RERGL REXO2 RGCC RGS10 RGS17 RHBDF1 RHBDF2 RHOA RHOC RHOF RIC3 RIMS2 RIOX2 RIPK1 RIT1 RLIG1 RLN2 RMI1 RMND5B RNASE1 RNASE6 RNASEH2A RND2 RND3 RNF11 RNF111 RNF123 RNF141 RNF19A RNF19B RNF24 RNGTT RNH1 RNMT RNPEP RNPEPL1 RNPS1 ROBO3 ROR2 RPA1 RPA4 RPH3A RPH3AL RPL12 RPL13A RPL15 RPL17 RPL23A RPL26 RPL26L1 RPL27A RPL28 RPL3 RPL30 RPL31 RPL34 RPL35 RPL35A RPL36AL RPL37 RPL38 RPL41 RPL7 RPLP0 RPLP1 RPLP2 RPN1 RPP30 RPP38 RPP40 RPS12 RPS13 RPS14 RPS15A RPS16 RPS19 RPS2 RPS27 RPS27A RPS27L RPS29 RPS3 RPS4Y1 RPS6 RPS6KA1 RPS6KA3 RPS6KA5 RPS6KB1 RPS8 RRAGA RRAGC RRAS2 RREB1 RRM1 RRP15 RRP1B RRP9 RSAD1 RSBN1 RTN2 RTN3 RTP4 RUBCNL RUNX1 RUSF1 RUVBL2 RWDD1 RXYLT1 RYR1 RYR3 S100A13 S100A14 S100A4 S100A6 S100PBP S1PR1 SAC3D1 SACM1L SACS SAMD4A SASH3 SAV1 SAYSD1 SBNO1 SBSPON SCAF11 SCAND1 SCARB1 SCARF1 SCEL SCG2 SCGB1D2 SCN1B SCNN1A SDC1 SDC3 SDF2L1 SDHAF3 SDHB SDS SEC11A SEC14L2 SEC14L5 SEC16A SEC24B SEC61A1 SEC62 SEC63 SEH1L SEMA4A SERINC3 SERPINA7 SERPINB13 SESN1 SETD3 SETD5 SF3A2 SF3B3 SF3B4 SF3B5 SFMBT1 SFN SFPQ SFSWAP SGCA SGCB SGCD SGCG SGK2 SGPL1 SGSM3 SH2B1 SH3GL2 SH3TC2 SHB SHLD2 SHOC2 SHROOM2 SIGLEC7 SIGMAR1 SIKE1 SIN3B SINHCAF SIPA1L1 SIT1 SKAP2 SKP2 SLAMF7 SLC12A2 SLC12A5 SLC12A6 SLC12A9 SLC14A2 SLC15A3 SLC17A9 SLC19A2 SLC1A6 SLC22A17 SLC23A2 SLC24A1 SLC25A12 SLC25A13 SLC25A16 SLC25A3 SLC25A36 SLC27A3 SLC28A3 SLC2A10 SLC2A3 SLC2A4RG SLC30A1 SLC30A5 SLC30A9 SLC31A1 SLC35A1 SLC35E2B SLC35F2 SLC38A1 SLC38A10 SLC38A2 SLC44A4 SLC49A3 SLC4A3 SLC4A7 SLC52A1 SLC5A1 SLC6A12 SLC7A1 SLC7A11 SLC7A4 SLC8A2 SLCO3A1 SLIRP SMARCA2 SMARCC1 SMARCC2 SMARCD1 SMARCD2 SMC1A SMC4 SMG5 SMG9 SMOX SMTN SMYD5 SNAPC1 SNAPC4 SNED1 SNF8 SNRNP25 SNRNP27 SNRNP70 SNRPB SNRPB2 SNRPC SNRPD1 SNRPE SNRPF SNRPN SNU13 SNUPN SNW1 SNX11 SNX17 SNX19 SOCS1 SOD2 SOX13 SOX18 SOX21 SP140 SP4 SPDL1 SPG21 SPHK2 SPI1 SPOUT1 SPR SPRR1A SPTB SPTLC1 SREK1IP1 SRP14 SRPRB SRRM1 SRRT SRSF1 SRSF3 SRSF5 SRSF6 SRSF7 SS18L2 SSBP1 SSBP2 SSR1 SSR2 SSR4 SSX2IP ST18 ST7 STAB1 STAG1 STAM2 STAMBP STAP1 STARD3 STARD5 STAT2 STEAP1B STEEP1 STIM1 STIMATE STK17A STMN1 STMN2 STN1 STRADA STRAP STRN4 STX6 STXBP5L STYK1 SULT1A2 SULT1E1 SUPT16H SUPT7L SUPV3L1 SUV39H1 SUZ12 SYDE1 SYMPK SYNGR3 SYNJ2BP SYNRG SYP SYPL1 SYT13 SYT17 TACC3 TAF10 TAF1B TAF1C TAF1D TAF4B TAF5 TAF6L TAL1 TALDO1 TANC2 TARS2 TBC1D4 TBC1D5 TBC1D8B TBCB TBCD TBK1 TBL1X TBP TBR1 TBX1 TBX5 TBX6 TBXAS1 TCAF1 TCEA2 TCERG1 TCF25 TCF7 TCIM TCN1 TDG TECR TEDC2 TEF TEP1 TESK1 TEX14 TEX261 TEX30 TFPI TFRC TGFA TGFB1 TGFB2 THAP1 THAP11 THBS3 THEM6 THEMIS2 THNSL1 THNSL2 THOC2 THOC5 THRA THTPA THUMPD2 TIE1 TIMM13 TIMM23 TIMM50 TIMM8B TIMM9 TIMP4 TIPIN TK1 TK2 TLCD3A TLE1 TLE5 TLK1 TLL2 TLN2 TLR7 TM2D1 TM4SF1 TM4SF5 TM9SF2 TMCC2 TMCO1 TMED1 TMEM106C TMEM11 TMEM127 TMEM131 TMEM14A TMEM176B TMEM184C TMEM185B TMEM187 TMEM214 TMEM267 TMEM33 TMEM35A TMEM45A TMEM50A TMEM70 TMOD2 TMPO TMUB2 TNF TNFRSF10B TNFRSF12A TNFRSF21 TNFRSF25 TNFSF14 TNIK TNN TNPO1 TNRC6B TOMM20 TOMM22 TOMM34 TOMM70 TOP1 TOP2B TOP3A TOX3 TP53 TP53BP2 TP53I11 TP73 TPD52L2 TPGS2 TPI1 TPM1 TPP1 TPPP TPSB2 TPT1 TRAP1 TRAPPC9 TREX2 TRIB1 TRIM13 TRIM14 TRIM15 TRIM22 TRIM28 TRIM37 TRMT112 TRO TROAP TRPM2 TSEN34 TSFM TSGA10 TSHZ2 TSKS TSLIG3A TSNAXIP1 TSPAN12 TSPAN15 TSPAN4 TSPAN6 TSPAN8 TSPO TSPYL1 TSR1 TSSC4 TTC1 TTC3 TTC33 TTC4 TTF1 TTLL12 TTLL3 TTLL5 TTYH1 TUBA1A TUBA4A TUBB TUBB2B TUBB3 TUBG1 TUBG2 TUFM TXNDC9 TXNL4A TYMS TYR U2AF2 U2SURP UAP1 UBA3 UBAC1 UBE2C UBE2D2 UBE2S UBE2V2 UBE3C UBL5 UBP1 UBTF UCK2 UFC1 UFL1 UFM1 UGCG UGDH UGGT1 UNC119B UNC13A UNC93B1 UNG UPF3A UPK1A UQCRC1 UQCRFS1 USP1 USP10 USP21 USP27X USP32 USP33 UTP14A UTP18 UTP20 UTP3 VANGL1 VAPB VAT1 VBP1 VCAN VCP VDAC1 VDAC2 VEGFA VEGFD VEZF1 VGLL3 VGLL4 VHL VIP VKORC1 VOPP1 VPS33A VPS53 VPS72 VSIG10 VSIG4 VWA5A WAC WAPL WDR1 WDR11 WDR19 WDR26 WDR3 WDR4 WDR45 WDR6 WDR62 WDR74 WDTC1 WFS1 WHR1 WNT6 WNT7A WTAP XAF1 XCL1 XPC XPNPEP3 XPO1 XPO6 XPO7 XRCC4 XRCC6 XYLT2 YAF2 YARS1 YEATS4 YIPF3 YIPF4 YIPF5 YJU2 YKT6 YLPM1 YME1L1 YPEL5 YTHDF1 YTHDF2 YWHAQ YWHAZ ZBED2 ZBED4 ZBP1 ZBTB25 ZBTB7B ZC3H11A ZC3H15 ZC3H7A ZC3H7B ZDHHC4 ZDHHC6 ZDHHC7 ZER1 ZFP30 ZFP69B ZFPM2 ZFR ZKSCAN4 ZKSCAN5 ZMAT3 ZMIZ2 ZMPSTE24 ZNF107 ZNF112 ZNF117 ZNF132 ZNF142 ZNF143 ZNF165 ZNF180 ZNF197 ZNF202 ZNF212 ZNF215 ZNF224 ZNF225 ZNF226 ZNF234 ZNF253 ZNF264 ZNF268 ZNF280B ZNF337 ZNF423 ZNF428 ZNF440 ZNF446 ZNF45 ZNF484 ZNF500 ZNF532 ZNF550 ZNF562 ZNF576 ZNF580 ZNF609 ZNF638 ZNF667 ZNF668 ZNF669 ZNF710 ZNF75D ZNF84 ZNHIT1 ZSCAN31 ZSCAN9 ZW10 ZWILCH
